Paper: PMC9153016 (part 4 of 4)
Source: Rummagene, which extracts columns of genes from supplementary tables. Genes are given as human symbols even where the study used another organism, and not in the table's order.

Column: advancesADV2020003949-suppl2.xlsx-Sheet1-Unnamed_16
Caption: Click here for additional data file
Genes (2047): AAK1, AARD, AASS, AATF, ABCA1, ABCA7, ABCB1, ABCB9, ABCE1, ABCF1, ABCF2, ABHD14A, ABHD4, ABI3BP, ABTB1, ACAD10, ACADVL, ACBD4, ACCS, ACD, ACOT7, ACSF2, ACTA2, ACTG1, ACTL10, ADA2, ADAM11, ADAM22, ADAM28, ADAMTS13, ADAMTS6, ADAMTSL5, ADGRA3, ADGRB3, ADGRE1, ADGRG1, ADGRL3, ADGRV1, ADISSP, ADM2, ADPRHL1, ADRB1, ADRM1, ADSL, ADSS2, AFAP1, AFF2, AFG3L2, AGBL2, AGMO, AGRN, AGXT2, AHCTF1, AHCYL2, AHRR, AHSA1, AIRIM, AK1, AKAP6, AKAP8, ALDH1A1, ALDH6A1, ALOX5AP, ALPK1, ALPK3, ALYREF, AMD1, AMDHD2, AMER1, AMER3, AMPD1, AMPD3, AMY2B, ANAPC15, ANKDD1A, ANKFN1, ANKLE2, ANKRA2, ANKRD24, ANKRD42, ANKRD65, ANKS1A, ANO9, ANP32A, ANP32B, ANP32E, ANTXR2, ANXA2R, ANXA4, ANXA6, ANXA9, APAF1, APOBEC3D, APOBEC3F, APOBEC3G, APOBEC3H, APOL1, APOL2, APOL3, APOLD1, APP, APPBP2, APPL1, AQP3, AQP4, ARAP1, ARFRP1, ARHGAP11A, ARHGAP19, ARHGAP24, ARHGAP25, ARHGAP28, ARHGAP31, ARHGAP32, ARHGAP9, ARHGDIA, ARHGEF5, ARID5B, ARL14EPL, ARL6IP5, ARL6IP6, ARL8B, ARMCX3, ARPC4, ARPC5L, ARRDC3, ARSA, ASAH1, ASF1B, ASNSD1, ASPM, ASTN1, ATAD2, ATAD3A, ATAD3B, ATAD5, ATG10, ATG12, ATM, ATOSA, ATOSB, ATOX1, ATP10D, ATP1B1, ATP6V0A1, ATP7A, ATP8A1, ATP9A, ATXN1, ATXN7L2, AUNIP, AURKA, AURKB, AVEN, AVPR2, AXIN1, B2M, B3GAT3, B3GNT9, B4GALT2, B4GALT5, B4GAT1, BACE1, BACH2, BAG1, BAG4, BAIAP2L2, BBC3, BBS9, BBX, BCAS3, BCAS4, BCAT1, BCDIN3D, BCHE, BCL7B, BCL9L, BCLAF1, BEND3, BEST1, BEX5, BIRC5, BKGD, BLM, BLMH, BLNK, BMPR2, BOP1, BORCS6, BRCA1, BRCA2, BRD9, BRINP3, BRIP1, BRIX1, BRPF1, BRSK1, BSPRY, BST2, BTBD6, BTD, BTN3A1, BTN3A2, BTN3A3, BUB1, BUB1B, BUD13, BYSL, C19orf38, C19orf47, C1QBP, C1QTNF6, C1R, C1S, C2CD2, C2orf69, C3AR1, C3orf70, C4orf46, C5, CA11, CA2, CACNA1C, CACYBP, CAD, CADM2, CADPS2, CALCOCO1, CALR, CAMK1D, CAMK2B, CAMSAP3, CAPN15, CAPN5, CAPS, CAPS2, CARD14, CARD19, CARD8, CASP10, CASP4, CASP8AP2, CBLN3, CBX2, CBX7, CBY1, CCDC112, CCDC12, CCDC138, CCDC146, CCDC150, CCDC154, CCDC159, CCDC180, CCDC191, CCDC24, CCDC28B, CCDC51, CCDC59, CCDC85C, CCDC86, CCL3, CCNA2, CCNB1, CCNB2, CCND2, CCNE1, CCNE2, CCNF, CCNG1, CCNG2, CCNJ, CCPG1, CCR10, CCR7, CCT2, CCT5, CD28, CD300C, CD300E, CD37, CD3E, CD48, CD63, CD74, CDC14B, CDC20, CDC25A, CDC45, CDC6, CDC7, CDCA2, CDCA3, CDCA4, CDCA5, CDCA7, CDCA7L, CDCA8, CDH10, CDH12, CDH19, CDK1, CDK18, CDK2, CDK2AP1, CDK4, CDK5R1, CDKL5, CDKN1A, CDKN1B, CDKN2B, CDT1, CEACAM21, CEL, CEMIP, CENPA, CENPH, CENPL, CENPM, CENPN, CENPO, CENPU, CENPV, CENPW, CENPX, CEP126, CEP135, CEP55, CEP68, CEP72, CEP78, CES3, CFAP157, CFAP263, CFAP53, CFAP70, CFL1, CFTR, CHAC1, CHAC2, CHAF1A, CHAF1B, CHCHD4, CHEK1, CHERP, CHN1, CHRAC1, CHST9, CHTF18, CHUK, CHURC1, CIBAR1, CIMAP1B, CIP2A, CISD3, CKB, CKS1B, CLEC2B, CLHC1, CLIP2, CLIP3, CLN6, CLPB, CLPP, CLSPN, CLSTN3, CLU, CLUH, CLVS2, CNTN1, CNTNAP1, COA7, COBL, COBLL1, COL11A1, COL11A2, COL12A1, COL27A1, COL4A5, COL4A6, COL6A3, COL9A2, COLGALT1, COMMD6, COPS3, CPAP, CPED1, CPNE8, CPS1, CPSF7, CR2, CRACR2A, CREB3L2, CREBRF, CRELD1, CRELD2, CRTAP, CRYBG1, CRYL1, CSAD, CSE1L, CSF2RB, CSGALNACT1, CSMD1, CSRNP3, CSRP1, CST3, CT45A10, CTH, CTIF, CTNNAL1, CTNND1, CTPS1, CTSB, CTSO, CTSS, CTSZ, CTTNBP2NL, CUL7, CUX1, CYB561, CYC1, CYP27B1, CYP2E1, CYP2J2, CYRIA, DAZAP1, DBF4, DBP, DBR1, DCAF4, DCC, DCLRE1B, DCTPP1, DDIAS, DDIT3, DDIT4, DDN, DDR1, DDX11, DDX20, DDX21, DDX39A, DDX3X, DDX47, DDX49, DDX54, DDX56, DENND11, DENND4C, DENND6B, DEPDC1, DEPDC1B, DEPP1, DET1, DGCR8, DHCR24, DHFR, DHRS11, DHX15, DHX37, DHX58, DICER1, DIPK1B, DIRAS1, DISC1, DKC1, DKK2, DLAT, DLG4, DLG5, DLGAP5, DMC1, DMGDH, DNA2, DNAH1, DNAH2, DNAH6, DNAJB2, DNAJB4, DNAJB9, DNAJC2, DNAJC4, DNAJC9, DNAL4, DNASE2, DNHD1, DNMT1, DNMT3A, DNTTIP2, DOHH, DOK2, DOK3, DONSON, DPY19L2, DPYD, DRAM2, DSCC1, DTL, DTYMK, DUOX1, DUS3L, DUSP1, DUSP2, DUSP22, DUSP7, DUT, DYNC1LI1, DYNC2I1, DYNC2I2, DYNLT3, DYRK1B, DYRK2, E2F1, E2F2, E2F3, E2F6, E2F8, EBNA1BP2, ECT2, EDA2R, EDEM2, EEF1E1, EEIG1, EFCAB12, EFEMP2, EGR1, EHHADH, EIF1AD, EIF2S1, EIF4A1, EIF4A3, EIF4G1, EIF5A, ELAVL2, ELF3, ELF4, ELMO1, ELOA, ELOVL6, EME1, EMG1, EML2, ENC1, ENG, ENGASE, ENO2, ENPP2, ENPP5, ENTPD6, EPB41L3, EPB41L4A, EPHA5, EPHA7, EPM2A, EPOP, EPSTI1, ERCC2, ERCC6L, ERF, ERG28, ERN1, ERP44, ERV3-1, ESCO2, ESPL1, ESRP1, ESRRG, ETF1, ETFRF1, ETS1, EVI5L, EXD3, EXO1, EXOSC10, EXOSC2, EXOSC9, EYA1, F11R, F8, FAAH2, FAAP24, FABP5, FAIM, FAM107B, FAM111B, FAM117A, FAM81A, FANCB, FANCE, FANCG, FANCI, FAS, FAT1, FBXL17, FBXL8, FBXO32, FBXO41, FBXO43, FBXO44, FBXO5, FBXO8, FBXW8, FCGRT, FCHO2, FCHSD1, FEM1A, FEN1, FGD4, FGF13, FGF2, FGL2, FH, FHL2, FICD, FIG4, FIGNL1, FIRRM, FITM2, FKBP2, FKBP4, FKBP5, FLNA, FMN2, FMO3, FN1, FOLH1, FOS, FOSB, FOXC1, FOXM1, FOXO4, FOXP1, FOXRED1, FRAT1, FRK, FRY, FSBP, FSTL3, FURIN, FUS, FUT7, FXYD5, FZD5, GAA, GABBR1, GABRG1, GADD45GIP1, GALE, GALNS, GALNT3, GALNT6, GALNTL6, GAR1, GAREM1, GATAD2A, GBP2, GCLC, GCLM, GCNT2, GCSAM, GDPD1, GDPGP1, GEMIN4, GEMIN5, GEN1, GFI1, GFM1, GFUS, GGCT, GGN, GGPS1, GGT1, GIMAP2, GINS1, GINS2, GINS3, GINS4, GIPR, GLB1, GLG1, GLRX5, GM2A, GMEB1, GMFG, GMNN, GMPS, GNB4, GNG7, GNL3, GNS, GP1BA, GPA33, GPAM, GPATCH4, GPBAR1, GPC6, GPI, GPLD1, GPR132, GPR155, GPR68, GPT, GPX1, GRAMD1B, GRAMD1C, GRIK2, GRIN2B, GRIN2D, GRIP1, GRK5, GRK6, GRN, GRWD1, GSDMB, GSN, GTF2IRD2B, GTF3C4, GTF3C6, GTPBP4, GTSE1, GYPC, GYPE, GZMA, H1-2, H2AC25, H2AX, H2AZ1, H2BC11, H3-3B, HASPIN, HAUS5, HAUS8, HBD, HBE1, HBP1, HCN2, HDGF, HEATR1, HEATR5A, HECTD2, HELLS, HELZ2, HEMK1, HES7, HEXA, HEXB, HFE, HGF, HGSNAT, HHAT, HIC2, HLA-A, HLA-B, HLA-C, HLA-DMA, HLA-DMB, HLA-DPA1, HLA-DPB1, HLA-DQB2, HLA-DRB1, HLA-E, HLA-F, HMBS, HMCN2, HMGA1, HMGB1, HMGB2, HMGB3, HMGCL, HMGN2, HNRNPA0, HNRNPA2B1, HNRNPAB, HNRNPC, HNRNPD, HNRNPDL, HNRNPH1, HNRNPL, HNRNPM, HNRNPR, HNRNPU, HOMER3, HOMEZ, HPSE2, HROB, HSD17B14, HSD17B7, HSF4, HSP90AA1, HSP90AB1, HSP90B1, HSPA14, HSPA4L, HSPA9, HSPBP1, HSPG2, HTATSF1, IBA57, ICAM2, ICMT, ID2, IDH1, IER2, IER3, IER5L, IFI27, IFI27L2, IFI35, IFI6, IFRD2, IFT140, IFT172, IFT27, IFT70A, IGF1R, IGFBP4, IGIP, IGSF11, IKZF2, IL10RA, IL11RA, IL12A, IL12RB1, IL17RC, IL21R, IL2RG, IL6, IL6ST, ILDR1, ILF2, IMP4, IMPA2, INCENP, ING4, ING5, INHBE, INO80, INPP4B, IPO5, IPPK, IQCE, IRF6, IRF7, ISG15, ITGA4, ITGAE, ITGAL, ITGB7, ITGBL1, ITM2A, ITM2B, ITPK1, ITPKC, ITPR2, ITPRIPL1, IZUMO4, JADE1, JAK2, JCAD, JCHAIN, JDP2, JPT2, JSRP1, JUN, KATNAL1, KBTBD3, KCNA3, KCND1, KCNH8, KCTD11, KCTD21, KDM3A, KHDRBS3, KHSRP, KIAA0319, KIAA0319L, KIAA0513, KIAA1671, KIF11, KIF14, KIF15, KIF18A, KIF18B, KIF20A, KIF20B, KIF21B, KIF23, KIF2C, KIF3C, KIF4A, KIF9, KIFC1, KLC4, KLF6, KLF8, KLHL11, KLHL18, KLHL23, KLHL24, KLHL3, KLHL32, KLK2, KLLN, KNL1, KNSTRN, KNTC1, KPNA2, KPNA3, KPNB1, KRCC1, L3HYPDH, L3MBTL1, LAIR1, LAMA2, LAMA5, LAMP5, LANCL2, LARP1B, LAT2, LBR, LCP2, LDB2, LDHA, LDLRAD4, LGR4, LGSN, LHPP, LIG1, LILRB4, LIN7A, LIN9, LINS1, LIPA, LIPH, LLGL2, LMBR1L, LMF1, LMNB1, LMNTD2, LNP1, LOC102724594, LPCAT1, LPGAT1, LPP, LPXN, LRP1, LRP10, LRP2BP, LRP8, LRR1, LRRC23, LRRC4C, LRRIQ3, LRWD1, LSAMP, LSM3, LSP1, LTBR, LTV1, LUZP2, LY6G5B, LY9, LYAR, MACROD2, MAD2L1, MAD2L2, MAGEA1, MAGED1, MAGED2, MAGI2, MAGOHB, MAK16, MALRD1, MAMDC4, MAML3, MAN1B1, MAN1C1, MANBA, MANF, MAP3K12, MAP3K21, MAP7D2, MAPK10, MAPK6, MAPRE3, MARCHF2, MARK4, MASTL, MBD5, MBP, MCAT, MCIDAS, MCM10, MCM2, MCM3, MCM4, MCM5, MCM6, MCM7, MCM8, MCM9, MCMBP, MCTP1, MCTP2, MDC1, MDK, ME1, MEAK7, MED1, MED12L, MEIS1, MELK, METAP2, METTL1, MFGE8, MGAT4A, MINAR1, MINDY1, MIS18A, MISP3, MKI67, MLLT11, MMP1, MMS22L, MND1, MNT, MOV10L1, MPDU1, MPHOSPH10, MR1, MRE11, MRM2, MRPL1, MRPL11, MRPL12, MRPL15, MRPL16, MRPL19, MRPL24, MRPL39, MRPL4, MRPL46, MRPL47, MRPS2, MRPS26, MRPS34, MRTO4, MSC, MSH2, MSH6, MSMO1, MST1, MT-ND4, MT-ND5, MT-ND6, MT1E, MT1X, MT2A, MTA2, MTCL2, MTERF2, MTFP1, MTFR2, MTHFD1, MTHFR, MTHFSD, MTSS1, MTUS1, MUC1, MUC15, MVD, MVP, MXD4, MXRA8, MYB, MYBL2, MYBPC2, MYCBPAP, MYCT1, MYDGF, MYH7B, MYO10, MYO15B, MYO19, MYO1D, MYO3B, MYOM2, MZB1, N4BP2L1, N4BP3, NAA15, NAA16, NAA38, NAA50, NAB2, NADSYN1, NAE1, NAF1, NANP, NASP, NATD1, NAV1, NBEAL2, NBPF10, NCALD, NCAPG, NCAPH, NCAPH2, NCK2, NCR1, NDC1, NDC80, NDOR1, NDUFA11, NDUFV2, NEBL, NEDD4L, NEIL2, NEK2, NELL2, NET1, NEUROD4, NFATC2, NFIX, NFKBID, NFKBIZ, NGDN, NHLRC3, NHLRC4, NINL, NIP7, NIPAL3, NKPD1, NLE1, NLGN3, NLN, NLRP1, NLRP7, NME2, NMRK1, NOB1, NOL10, NOL11, NOL4, NOL4L, NOL6, NOL9, NOLC1, NOM1, NOMO1, NOMO2, NOMO3, NOP14, NOP16, NOP2, NOP56, NOTCH2NLA, NOTCH3, NOXA1, NPC1, NPC2, NPDC1, NPHP1, NPR2, NPR3, NR1H3, NR4A1, NR4A2, NRBP2, NRF1, NRIP2, NT5C, NUAK2, NUBP1, NUCB2, NUCLEOLIN, NUDC, NUDT1, NUDT15, NUF2, NUGGC, NUP153, NUP155, NUP160, NUP188, NUP35, NUP50, NUP58, NUP85, NXPH4, OAS1, OCEL1, ODC1, OGT, OIP5, OLA1, OPRL1, OR51B4, ORAI3, ORC1, ORC6, OSBPL7, OSGEP, OTOGL, OTUB2, OTUD3, OTUD4, P2RX2, P2RY8, P4HA1, P4HTM, PA2G4, PACSIN1, PAG1, PAICS, PAK1IP1, PALB2, PAM, PANX1, PAPLN, PAQR4, PARD3, PARP10, PARP14, PARP3, PARP8, PARPBP, PASK, PATJ, PATL2, PAXIP1, PBK, PBX1, PBXIP1, PCBP1, PCDH15, PCDH18, PCDHB2, PCDHB5, PCDHGA6, PCED1A, PCGF6, PCIF1, PCLAF, PCLO, PCMTD1, PCNA, PCSK4, PCYOX1L, PDE10A, PDE12, PDE1B, PDE7B, PDGFD, PDGFRB, PDIA3, PDIA4, PDRG1, PDSS1, PDZRN4, PECAM1, PEG10, PER2, PES1, PEX5L, PEX6, PGAM5, PGGHG, PGRMC1, PHB1, PHF11, PHF13, PHF19, PHF21A, PHF5A, PI4K2B, PIGW, PIK3IP1, PIK3R3, PIM1, PIP5K1B, PIR, PITX1, PKHD1, PKMYT1, PLA2G4C, PLA2G6, PLAAT2, PLAAT4, PLAC8, PLCB1, PLCB4, PLCD3, PLCD4, PLCG2, PLD3, PLD6, PLEKHA2, PLEKHB1, PLEKHF1, PLEKHH3, PLK1, PLK4, PLOD2, PLPPR2, PLTP, PLXNA1, PLXNB2, PLXNB3, PLXNC1, PMAIP1, PNN, PNO1, PNPT1, PNRC1, POC1A, POFUT1, POLA1, POLA2, POLD1, POLD3, POLD4, POLE, POLE2, POLE3, POLQ, POLR1E, POLR2I, POLR3G, POLR3K, POMK, POMZP3, POP1, POP7, POU2F2, POU6F2, PPARA, PPARGC1B, PPIF, PPIP5K1, PPM1G, PPOX, PPP1R3B, PPP1R3D, PPP2R1B, PPP6R2, PPRC1, PRC1, PRDM4, PRDX1, PREX1, PRICKLE1, PRICKLE2, PRIM1, PRKAR1B, PRKCA, PRKG1, PRKG2, PRMT3, PROS1, PRPF19, PRPF4, PRPF40B, PRR11, PRR12, PRR22, PRR29, PRR5, PRRG4, PRSS2, PRUNE2, PSAP, PSMA7, PSMC1, PSMC3, PSMC3IP, PSMD11, PSMD2, PSMG1, PSPN, PTBP1, PTCH1, PTGES, PTMA, PTP4A3, PTPN22, PTPN7, PTPRB, PTPRD, PTPRG, PUF60, PUM3, PUS1, PUS7, PUSL1, PXDN, PYROXD2, QPRT, QRICH2, QSOX1, RAB11FIP1, RAB37, RAB5B, RAB5IF, RABAC1, RABGAP1L, RABGGTB, RABL2A, RACGAP1, RAD1, RAD18, RAD51, RAD51AP1, RAD54B, RAD54L, RAG1, RAN, RANBP1, RANGAP1, RAP1GAP2, RAPGEF3, RAPH1, RASAL2, RASGRP1, RASL10A, RASSF8, RAVER1, RBBP8, RBCK1, RBFOX2, RBL1, RBM11, RBM14, RBM15, RBM28, RBM3, RBM47, RBMS2, RBMX, RCC1, RCL1, RECQL4, REEP4, REL, RELB, RELT, RETSAT, REXO1, RFC2, RFC3, RFC4, RFC5, RFK, RFPL4B, RFWD3, RFX3, RGL1, RGMA, RGS1, RGS2, RGS6, RHEX, RHOBTB3, RHOG, RHOH, RIF1, RIGI, RINL, RIOK1, RITA1, RLIG1, RMI2, RNASEH1, RNASEH2A, RNASEL, RNF126, RNF145, RNF146, RNF169, RNF215, RNPS1, ROBO2, RPA2, RPGR, RPGRIP1L, RPL36A, RPP40, RPS6KB2, RPUSD1, RRAS, RRBP1, RRM1, RRM2, RRP1, RRP1B, RRS1, RSPH3, RSRP1, RTBDN, RTN2, RTN4IP1, RTP4, RUMY2, RUNX1T1, RUVBL1, RWDD2A, RYR3, S100A4, SAAL1, SACK1H, SACS, SAMD9L, SAPCD2, SART1, SASH1, SASS6, SAXO4, SBDS, SBF2, SCAF8, SCAPER, SCART1, SCLY, SCN2A, SCPEP1, SCRN2, SDC3, SDK2, SEC31B, SEH1L, SELENOH, SELENOI, SELENOW, SELL, SEMA3A, SEMA3B, SEMA3D, SEMA3E, SEMA6D, SEPHS1, SEPTIN11, SEPTIN9, SERBP1, SERPINA1, SERPINB6, SERPINI1, SERTAD3, SESN1, SESN2, SESTD1, SET, SETBP1, SETD1A, SF1, SFN, SFPQ, SFXN1, SFXN3, SGK1, SGO1, SH2B3, SH2D3C, SH3BGRL, SH3KBP1, SH3YL1, SHANK3, SHCBP1, SHLD2, SIAE, SIDT1, SIDT2, SIL1, SIN3A, SIRAL2, SIRT1, SIRT5, SIVA1, SIX5, SKA1, SKA3, SLA, SLBP, SLC12A2, SLC12A6, SLC15A2, SLC16A6, SLC16A8, SLC17A5, SLC19A1, SLC1A4, SLC20A1, SLC22A23, SLC25A10, SLC25A20, SLC25A32, SLC25A33, SLC25A5, SLC27A1, SLC27A4, SLC29A1, SLC2A12, SLC30A1, SLC33A1, SLC38A5, SLC39A10, SLC39A11, SLC43A2, SLC44A5, SLC4A5, SLC5A12, SLC5A6, SLC66A3, SLC67A1, SLC6A20, SLC6A8, SLC7A5, SLC7A7, SLC9A9, SLCO1A2, SLCO3A1, SLCO4A1, SLX4IP, SMARCD3, SMC2, SMC3, SMC4, SMIM10, SMIM13, SMIM14, SMPD2, SMPD4, SMPDL3A, SMYD2, SNAI1, SNAPC4, SNCAIP, SNRNP25, SNRPA, SNRPA1, SNRPB, SNRPC, SNRPD1, SNRPD3, SNRPF, SNRPG, SNRPN, SNX5, SNX9, SOCS3, SOD2, SORBS2, SORD, SP140, SP140L, SP2, SPAG5, SPARCL1, SPATA13, SPATA31H1, SPATA33, SPATA7, SPATS2, SPC24, SPC25, SPDL1, SPIN1, SPNS2, SPOCD1, SPOCK3, SPON2, SPRED3, SPRTN, SPSB1, SRCAP, SRCIN1, SRGAP2, SRGAP2B, SRGAP3, SRGN, SRM, SRRT, SRSF10, SRSF2, SRSF3, SRSF6, SSB, SSR4, SSRP1, ST3GAL5, ST6GAL1, STAG1, STARD13, STAT2, STAT4, STIL, STMN1, STON2, STPG1, STRA6, STRIP2, SULF1, SULF2, SUOX, SUPT16H, SURF2, SUV39H1, SVBP, SVEP1, SVIL, SYNE3, SYNE4, SYNJ2, SYNJ2BP, SYTL1, TACC1, TACC3, TADA1, TAF1B, TAF4, TAF5, TAF5L, TAPBP, TAPBPL, TBC1D1, TBC1D10A, TBC1D16, TBC1D17, TBC1D32, TBC1D8, TBCK, TBL3, TBX6, TCAF2, TCF19, TCOF1, TCP1, TCP11L2, TDG, TDO2, TEAD1, TEDC1, TEDC2, TELO2, TENM1, TENM2, TEP1, TESC, TET3, TEX14, TEX30, TFAM, TFDP1, TFPI, TG, TGFBR1, TGFBRAP1, TGS1, THAP12, THAP2, THAP8, THBS3, THOC5, THOP1, THTPA, THY1, TICRR, TIFA, TIGD6, TIMCC, TIMD4, TIMELESS, TIMM10, TIMM13, TIMM22, TIMM50, TIMP1, TIPIN, TJP3, TK1, TLL1, TLNRD1, TLR3, TM7SF2, TM7SF3, TMC6, TMCC2, TMEM150A, TMEM154, TMEM18, TMEM201, TMEM219, TMEM237, TMEM254, TMEM255A, TMEM263, TMEM273, TMEM278, TMEM38A, TMEM44, TMEM70, TMEM8B, TMEM97, TMPO, TMSB4X, TMT1A, TMTC1, TMTC2, TMTC3, TNC, TNFRSF10B, TNFRSF10C, TNFRSF13C, TNFRSF1A, TNFRSF1B, TNFRSF8, TNFSF10, TNFSF13B, TOE1, TOM1L2, TOMM40, TOMM5, TONSL, TOPBP1, TOR3A, TOX2, TP53INP1, TPI1, TPK1, TPP1, TPX2, TRADD, TRAF1, TRAF3IP3, TRAIP, TRANK1, TRAPPC6A, TRAPPC9, TRAT1, TRDMT1, TREML2, TRERF1, TRIM22, TRIM24, TRIM28, TRIM69, TRIM7, TRIP13, TRMT10C, TRMT6, TRMT61A, TROAP, TRPC1, TRPM8, TRPV1, TSFM, TSPAN10, TSPAN31, TSR1, TSTD1, TTC21A, TTC28, TTC9C, TTK, TTL, TTLL3, TTLL4, TTYH3, TUBA1A, TUBA1B, TUBA1C, TUBA3C, TUBB, TUBB4B, TUBGCP3, TUBGCP5, TUSC3, TWF1, TXNDC15, TXNDC17, TXNIP, TYMS, TZMP1, U2AF1, U2SURP, UBA2, UBE2C, UBE2G1, UBE2H, UBE2T, UBR7, UBTF, UCHL5, UGT2B17, UGT3A2, UHRF1, UHRF2, ULK4, UNC13B, UNG, UQCC2, URB2, USP1, USP30, USP31, USP36, USP37, USP51, UTP15, UTP20, UTRN, UTS2R, VMAC, VNN2, VRK1, VSIG10, VWA5A, WARS2, WASF1, WBP11, WDR17, WDR31, WDR43, WDR5, WDR5B, WDR62, WDR72, WDR76, WDR90, WFS1, WRAP53, WSCD2, WWOX, XDH, XRCC2, XRCC3, XYLT1, YBX1, YEATS4, YJEFN3, YJU2, YOD1, YPEL1, YPEL2, YPEL3, YPEL5, YWHAH, ZBED8, ZBTB18, ZBTB2, ZBTB22, ZBTB24, ZBTB3, ZBTB32, ZBTB34, ZBTB40, ZC3H4, ZC3H6, ZCCHC24, ZDBF2, ZDHHC24, ZEB2, ZFHX3, ZFP14, ZFP36L2, ZFP69, ZFR, ZFYVE1, ZGRF1, ZIC5, ZKSCAN3, ZKSCAN4, ZMYND19, ZNF117, ZNF12, ZNF14, ZNF142, ZNF160, ZNF189, ZNF2, ZNF211, ZNF217, ZNF226, ZNF235, ZNF248, ZNF320, ZNF341, ZNF367, ZNF398, ZNF404, ZNF419, ZNF423, ZNF429, ZNF440, ZNF460, ZNF462, ZNF492, ZNF493, ZNF501, ZNF514, ZNF516, ZNF517, ZNF521, ZNF524, ZNF528, ZNF530, ZNF546, ZNF547, ZNF579, ZNF585A, ZNF587B, ZNF594, ZNF598, ZNF600, ZNF606, ZNF616, ZNF626, ZNF627, ZNF638, ZNF639, ZNF66, ZNF689, ZNF691, ZNF70, ZNF714, ZNF723, ZNF724, ZNF729, ZNF737, ZNF772, ZNF780B, ZNF793, ZNF83, ZNF841, ZNF862, ZNF91, ZNF98, ZNFX1, ZNRD2, ZNRF1, ZSCAN12, ZSCAN26, ZSCAN30, ZSWIM3, ZW10, ZWILCH, ZWINT
